Paper: PMC8327658
Source: Rummagene, which extracts columns of genes from supplementary tables. Genes are given as human symbols even where the study used another organism, and not in the table's order.

Column: main.nxml--Gene_names
Caption: Examples of the identified terminal peptides from A431 cells are shown in **Table 2**  Examples of BB-94-downregulated proteolytic peptides derived from membrane proteinsCANXALCAMPTK7SDC1MRC2PVRL4PTPRFLY6DHLA-BCDH1HLA-CPTPRULMAN2ITM2BAPPEFNB1CDH3
Genes (17): ITM2B LY6D MRC2 PTK7 ALCAM PTPRU NECTIN4 HLA-C LMAN2 HLA-B SDC1 APP CANX EFNB1 CDH3 PTPRF CDH1
